Source: Rummagene, which extracts columns of genes from supplementary tables. Genes are given as human symbols even where the study used another organism, and not in the table's order.

Genes (7): IL1B, BCL10, ATP5MC3, ATP5MC1, IL18, ATP5F1E, MT-ND2
Column: 12917_2020_Article_2474.nxml--Gene_Name
Caption: ATP5E, ATP5G**1**  Primer sequences and product sizeβ-actinATP5EATP5G1ATP5G3ND2TLR1LABCL10IL-1βIL-8IL-18

Paper: PMC7382137
